Paper: PMC10352522
Gene lists read by software from the paper's tables and supplementary files (Rummagene). Names were converted to human gene symbols, whatever the organism studied; row order is not kept.

Column: fmolb-10-1214489.pdf-3-Target_gene
Genes (6): UBR5 YTHDF2 ST8SIA1 ROR1 CDK7 NAT1
